Paper: PMC7892974 (part 2 of 3)
Gene lists read by software from the paper's tables and supplementary files (Rummagene). Names were converted to human gene symbols, whatever the organism studied; row order is not kept.

Column: Table_9.XLSX-down_F-AF_vs_L-AF-Unnamed_19
Caption: in the fat line compared with the lean line were identified (Supplementary Figure 2, **Supplementary Data 8**)  Click here for additional data file
Genes (64): AADACL2 ADAMDEC1 B9D1 C5orf15 CAPN14 CCNT2 CEP120 CHRDL1 CTC1 DNAAF4 DNAH12 EZR FBLN2 FBN1 FGF18 FKBP3 FLNA FLNC ILDR2 IRX5 JADE3 KDM3A KLHL13 LPCAT1 LYVE1 MAP3K20 MMP23B MRM2 MSL2 MTRES1 MUL1 MYO19 MYRF NAA15 NAA35 OVOL3 PAPOLB PDE5A PGR PLPP1 PLPP3 PNPLA2 POC1A PUS10 SARAF SEMA3C SERPINI1 SLC5A7 SLC8A3 SPCS3 SWT1 THBS1 THBS2 TKT TMX3 TNFSF10 TRNAU1AP TSTD1 UBR5 VCAN XPOT ZC3HAV1L ZMYM4 ZNF217

Column: Table_2.XLSX-F-AF-1-Unnamed_12
Caption: L-AF and 6,966 recurrent m6A peaks among 6,654 coding transcripts in F-AF (Table 2; **Supplementary Data 1**)  Click here for additional data file
Genes (913): AADACL2 ABHD17A ABHD17B ACACA ACBD6 ACOT8 ACTG1 ADAM17 ADAR ADARB1 ADAT2 ADCY9 ADD1 ADD3 ADGRA2 ADGRB1 ADGRG6 ADGRL2 ADGRL3 ADRM1 AFAP1 AFDN AFG1L AGFG1 AGO1 AGO3 AIDA AIF1L AKAP17A AKAP9 AKR1B1 AKR1C1 AKTIP ALDH1A3 ALKBH1 ALYREF AMER1 ANAPC16 ANG ANKRD7 ANKS6 ANO8 ANTKMT AOPEP APOBEC4 APTX ARAP2 ARAP3 ARB2A ARHGAP33 ARHGAP35 ARHGAP40 ARHGAP45 ARHGEF7 ARID3C ARL4A ARMH3 ARPP19 ATAD3B ATF6B ATG3 ATIC ATL1 ATP2A2 ATP6V1E1 ATXN2L ATXN7 AXIN2 AZIN1 B3GALNT1 B3GLCT B3GNT4 BACE1 BASP1 BBLN BECN1 BEND6 BEND7 BGN BHLHE40 BLOC1S5 BLTP3A BMPER BMS1 BORCS5 BPI BRD2 BRD4 BRPF1 BRSK1 BTBD8 BTG3 C19orf12 C1orf115 C1orf21 C1orf52 C21orf91 C22orf23 C2orf42 C3orf38 C4BPB C5orf24 C6orf120 C6orf89 C7orf25 CAMSAP2 CAPN15 CAPRIN2 CARD11 CASP8 CATSPER4 CAV1 CAVIN3 CBFA2T2 CC2D1A CCDC191 CCDC88B CCDC9B CCM2 CCN2 CCNK CCNT2 CCSER2 CD69 CD8A CDH11 CDH4 CDK12 CDK13 CDK17 CDK18 CDK19 CEACAM1 CELF6 CENPT CENPV CEP120 CEP295 CEP85 CEP97 CERS5 CFAP298 CHAMP1 CHKA CHN2 CHST15 CISH CLIP1 CLMP CMKLR1 CMTM4 CMTR1 CMTR2 CNN2 CNN3 CNOT9 CNST COPG1 COPS9 CORO1C CPQ CPTP CR1 CRCP CREB3L4 CREG1 CREM CSNK2A1 CSRNP1 CTR9 CTSA CTTNBP2 CUL2 CUL9 CWC25 CWC27 CXCL12 CYB5A CYB5B CYB5R1 CZIB DACH1 DBNDD2 DCAF1 DCAF6 DCLK2 DCLRE1B DDIT3 DDOST DDRGK1 DDX19B DDX50 DENND6B DGCR6 DIAPH1 DIPK2B DNAAF9 DNAJA3 DNAJC2 DNAJC21 DNAJC30 DOHH DOLK DROSHA DSTYK DUSP11 DVL2 DYNC1I2 DYNLL1 DYNLT3 EBF1 ECE1 ECHDC1 ECI1 EDC3 EHBP1L1 EIF1 EIF1AX EIF3A EIF3D EIF3F EIF3G EIF3H EIF3I EIF6 EMC2 EML3 EPHA5 EPN2 ERBIN ERCC5 ERF ERGIC3 ERLIN2 ERN1 ERP44 ETFRF1 ETV6 EVC EVC2 EXD2 EXOC3 EXOC3L1 EXOC4 EXOC5 EXOC6 EXOC6B EXT2 EZR FABP9 FAF2 FAHD2A FAM110D FAM120C FAM13A FAM151B FAM167B FAM171A1 FAM174A FAM184A FAM193A FAM199X FAM53A FASLG FBH1 FBLN2 FBN1 FEN1 FERMT2 FKBP1A FKBP3 FKTN FLNA FLNB FLNC FLOT2 FLT4 FN1 FOXJ3 FOXN2 FOXO1 FOXS1 FSCN1 FTH1 FZD6 GAA GADD45B GALNT15 GALNT18 GASK1B GBP6 GDI1 GDPD5 GIGYF2 GIPR GIT1 GJB1 GJC2 GK2 GLE1 GLI3 GLS2 GLYR1 GOLM1 GORAB GPAT4 GPATCH2 GPATCH3 GPC1 GPI GPN1 GPR153 GPR183 GPRIN3 GRK2 GRK3 GSK3A GSPT2 GXYLT1 GYPC H1-2 H1-5 H2AC20 H3C15 HACD1 HCN2 HDAC7 HELZ2 HINFP HINT2 HK1 HK2 HMGN1 HMGXB3 HNF1A HNRNPA2B1 HNRNPLL HNRNPM HNRNPR HNRNPU HS6ST2 HSP90AB1 HSPA13 HSPA9 HYAL2 ICE1 IDI2 IDUA IFFO1 IFI30 IFIH1 IFITM2 IFT27 IFT46 IFT81 IGF2 IKBIP IKZF5 IL17RA IL4R ILDR2 ILRUN INO80B INTS6L IP6K2 IPO13 IQCJ-SCHIP1 IQGAP1 IRF2 IRF8 IRX5 ISCA2 ISM2 ITGB2 ITIH6 ITPKA ITPKC JADE1 JADE2 JADE3 JDP2 JMJD6 KANK3 KANK4 KAT2B KAT6A KAT6B KAT7 KAZN KDM1A KDM1B KDM2A KDM3A KDM4A KDM4B KDM5B KDM6A KDSR KIAA0930 KIAA1328 KIFC2 KLC1 KLC2 KLF1 KLHL13 KLHL28 KLHL36 KLHL42 KMT2A KMT2C KMT2E KRR1 LAMP3 LARGE1 LARP1B LARP4B LCLAT1 LCTL LHFPL1 LLPH LMO2 LONRF3 LPAR4 LRPAP1 LRR1 LRRC8A LRRN4 LTAP1 LY9 MAGI1 MAGI3 MALT1 MAMLD1 MANBAL MAP3K20 MAP4K4 MAP7D1 MAPK3 MAPK4 MAPKAP1 MARF1 MATN1 MBOAT1 MCRIP1 MCRIP2 MCUB MEAF6 MECOM MED1 MED13 MED13L MED15 MED26 MEGF9 METTL21A METTL25B MEX3B MEX3D MFN1 MFSD2A MICOS10-NBL1 MICU1 MICU2 MICU3 MIEF1 MIEF2 MINPP1 MIS18BP1 MMP11 MMP16 MMS19 MOBP MOCS1 MORC1 MORC4 MORF4L2 MORN4 MPRIP MRM3 MRPL17 MRPL57 MRPL58 MSL2 MSL3 MSMO1 MTFR1 MTG2 MTRES1 MTRFR MVB12A MVB12B MYBL2 MYH7 N4BP2L2 NAA16 NAA30 NAA38 NAA60 NACC2 NAIF1 NALF2 NAPRT NAXD NCALD NCEH1 NCK1 NDUFAF2 NECAB3 NECTIN3 NEFM NELFE NEMF NGEF NIPBL NIPSNAP3A NKAPD1 NKAPL NOP14 NOP58 NPB NPHP1 NPTN NR2C2 NR3C2 NRBP1 NRP1 NRP2 NRROS NSA2 NT5C1B-RDH14 NTN1 NTN4 NTNG2 NUCB2 NUDT16L1 NUMA1 OBI1 OCEL1 ORAI3 OSR1 P3H1 P3H3 PAIP2B PALD1 PAPOLB PARK7 PBRM1 PCBD2 PCDH1 PCDH19 PCIF1 PCNT PCNX1 PCSK5 PCSK7 PDE5A PDGFA PDGFC PDIA6 PDLIM4 PDS5B PEF1 PELI3 PEX2 PFN2 PGBD3 PGM1 PGR PHAX PHB2 PI4KB PID1 PIEZO1 PIEZO2 PIK3R6 PIKFYVE PIP4K2A PIP4K2B PKN2 PKP4 PLA2G6 PLCD4 PLEKHA2 PLEKHO2 PLPP1 PLPP2 PLPP3 PLS3 PLXNA1 PLXNA2 PMEPA1 PMF1 PNISR PNPLA2 POGLUT1 POLR2F POMK PON1 POR PPARA PPFIBP1 PPIP5K1 PPIP5K2 PPP1R9B PPP2CA PPP4R3A PPP4R3B PPP6R2 PRADC1 PRDM8 PRDX6 PREX2 PRMT1 PRORP PRPS1L1 PRR14L PRRC2B PRX PSEN2 PSIP1 PSME3IP1 PTDSS2 PTGER4 PTPA PUM3 PURB PWWP2B PWWP3B PXYLP1 PYM1 QNG1 QSOX1 QSOX2 RAB1A RAB2A RAB5IF RAD9A RALGAPA1 RALGAPA2 RASA4B RBFOX2 RBM10 RBM23 RBM33 RBPMS RCC1L REV1 RFC1 RFLNB RFX7 RGL4 RGS19 RHOG RIPOR3 RNF113B RNF144A RNF175 RNF19A RNF19B RNF217 RNF220 RNF5 RO60 ROMO1 RPEL1 RPF1 RPF2 RPL10 RPL13 RPL26 RPN1 RPRD1A RPRD1B RPS17 RPS19BP1 RRAGB RRAS RREB1 RSAD1 RTCA RTN1 RUBCN S1PR3 SAMD4A SARAF SARNP SASH3 SAT1 SC5D SCAF4 SCAF8 SCAI SCAPER SDC2 SDC3 SDCBP SDHAF3 SDR16C5 SEC22B SEC31A SEC31B SEC62 SEH1L SELENOK SELENOM SEMA3C SEMA3D SEPTIN14 SEPTIN9 SERINC3 SERPINH1 SESN3 SETD1A SETX SF3B6 SFSWAP SGF29 SH2D6 SH3GL1 SH3PXD2A SH3RF1 SH3RF3 SHC1 SHROOM2 SIK2 SIKE1 SIX5 SLA SLC11A2 SLC12A8 SLC15A4 SLC22A23 SLC27A4 SLC28A1 SLC2A1 SLC60A2 SLC6A4 SLC71A1 SLC8A1 SLC8B1 SLX4 SLX9 SMARCA2 SMARCA4 SMC1A SMC6 SMG8 SNAP47 SNRNP200 SNRNP35 SNRNP48 SNTB1 SNU13 SNW1 SNX33 SORT1 SOWAHC SPC25 SPECC1L SPICE1 SPON1 SREBF2 SREK1 SREK1IP1 SRSF1 SRSF3 SRSF7 SRXN1 SSTR2 ST20-MTHFS ST3GAL3 ST3GAL5 ST6GALNAC3 ST8SIA4 STAG3 STAU1 STING1 STK11 STK26 STRADA STX8 SUGP2 SUPT20H SUSD6 SWAP70 SWT1 SYNE1 SYNGAP1 SYNM SYNRG SYP TAB2 TAB3 TADA3 TAGLN TBC1D31 TBCA TC2N TCF3 TCF4 TDP2 TENT4A TET1 TGFB1I1 TGFBI TGS1 THAP6 THAP8 THBS1 THYN1 TIMM17B TIPE1 TJAP1 TLCD5 TLN1 TMC6 TMEM131 TMEM204 TMEM222 TMEM229B TMEM35B TMX2 TNFRSF21 TNFSF10 TNS1 TOMM70 TOMT TOR1A TPRA1 TPRG1L TPRN TRA2B TRANK1 TRAPPC9 TRIM27 TRIM44 TRMT10A TRMT11 TRNAU1AP TSHZ2 TSHZ3 TSLIG2 TSPAN14 TSPAN18 TTC39B TUBB4B TWF2 UBAC1 UBAC2 UBALD1 UBALD2 UBB UBE2U UBN1 UBQLN4 UBR5 UBXN2A UNC93B1 UPF1 UQCRHL USF3 USP22 USP4 USP9Y UTP23 VAMP7 VEGFA VEGFD VMA12 VMP1 VPS45 VPS50 VSTM4 WAPL WASHC5 WDFY3 WDR62 WFDC1 WIPF1 WLS WRNIP1 XKR8 XPA XPO1 XPO7 XPOT YAP1 YBX3 ZBTB21 ZBTB48 ZBTB49 ZBTB6 ZC3H11B ZC3H8 ZCCHC24 ZEB1 ZFR2 ZFY ZKSCAN7 ZMYM2 ZMYM3 ZMYM4 ZNF106 ZNF217 ZNF276 ZNF606 ZNF711 ZNF777 ZNF830 ZNF839 ZPR1 ZRANB2 ZYG11A

Column: Table_2.XLSX-F-AF-2-Unnamed_12
Caption: L-AF and 6,966 recurrent m6A peaks among 6,654 coding transcripts in F-AF (Table 2; **Supplementary Data 1**)  Click here for additional data file
Genes (929): AADACL2 ABHD17A ACACA ACKR3 ACLY ACOT8 ACTG1 ADAM17 ADAR ADARB1 ADAT2 ADCY9 ADD1 ADD3 ADGRA2 ADGRG1 ADGRG6 ADGRL2 ADGRL3 ADGRL4 AFAP1 AFDN AGFG1 AGO1 AGO3 AGO4 AIDA AIF1L AKAP17A AKAP9 AKR1B15 AKR1C1 ALDH1A3 ALDOB ALG13 ALKBH1 ALYREF AMER1 ANAPC16 ANG ANKRD7 ANKS6 ANO10 ANO8 ANTKMT ANXA5 AOPEP APLF APOBEC4 APTX ARAP2 ARAP3 ARHGAP33 ARHGAP35 ARHGAP45 ARHGEF7 ARID3C ARMH3 ARPP19 ASAP1 ASB5 ATAD3B ATF6B ATG3 ATG4A ATIC ATL1 ATP2A2 ATP5F1A ATP6V1E1 ATXN2L ATXN7 AZIN1 B3GALNT1 B3GLCT B3GNT4 BACE1 BASP1 BBLN BEND7 BGN BHLHE40 BLOC1S4 BLOC1S5 BLTP3A BMPER BMS1 BORCS5 BPI BRD2 BRD4 BRPF1 BRSK1 BTBD8 BTG3 C19orf12 C1orf115 C1orf174 C1orf21 C1orf52 C21orf91 C2orf42 C3orf38 C5orf15 C5orf24 C6orf89 C7orf25 C9orf78 CAMSAP2 CAPN15 CAPRIN2 CARD11 CASP8 CATSPER4 CAV2 CAVIN3 CBFA2T2 CBX6 CC2D1A CCDC191 CCDC9B CCM2 CCN2 CCNK CCNT2 CCSER2 CDH11 CDH13 CDH4 CDK12 CDK13 CDK18 CDK19 CELF6 CENPT CEP120 CEP85 CEP97 CERS5 CFAP298 CFHR2 CHAMP1 CHKA CHN1 CHST15 CISH CLIP1 CLMP CMTR1 CMTR2 CNN2 CNN3 CNOT9 CNST COA3 COPG1 CORO1C CPQ CR1 CRCP CREB3L4 CREG1 CRHR2 CSNK2A1 CTR9 CTSA CTTNBP2 CUL9 CWC27 CXCL12 CYB5A CYB5B CYB5R1 CYP51A1 CYTIP DACH1 DBNDD2 DCAF1 DCAF7 DCLK2 DCLRE1A DCLRE1B DDIT3 DDOST DDRGK1 DDX19B DDX50 DENND6B DESI1 DGCR6 DIAPH1 DIPK2B DNAAF9 DNAJA3 DNAJC2 DNAJC27 DNAJC30 DNLZ DOHH DPH7 DROSHA DSTN DSTYK DUSP11 DVL2 DYNC1I2 DYNC1LI2 DYNLL1 DYNLT3 EBF1 ECE1 ECI1 EDC3 EHBP1L1 EIF1AX EIF3A EIF3D EIF3F EIF3G EIF3H EIF3I EMC2 EMC6 EML3 EPHA5 EPN2 ERBIN ERCC5 ERF ERGIC3 ERLIN2 ERN1 ERP44 ETFRF1 ETV6 EVC EVC2 EXD2 EXOC3 EXOC3L1 EXOC4 EXOC5 EXOC6 EXOC6B EXOG EXT2 EZR FAF2 FAHD2A FAM110D FAM114A2 FAM120C FAM13A FAM162A FAM167B FAM171A1 FAM174A FAM184A FAM193A FAM199X FAM53A FBH1 FBLN2 FBN1 FEN1 FERMT2 FKBP1A FLNA FLNB FLNC FLOT2 FLT4 FN1 FN3KRP FOXJ3 FOXN2 FOXO1 FOXP4 FOXS1 FSCN1 FTH1 FZD6 GADD45B GALNT15 GALNT16 GAR1 GBP6 GDI1 GDPD5 GET4 GIGYF2 GIPR GIT1 GJB1 GJC2 GK2 GLE1 GLI3 GLS2 GLYR1 GOLM1 GORAB GPATCH1 GPATCH11 GPATCH2 GPATCH3 GPC1 GPI GPN1 GPR153 GPR183 GPRIN3 GRK2 GRK3 GSK3A GSPT2 GXYLT2 GYPC H1-2 H1-5 H2AC20 H3C15 HACD1 HARBI1 HAUS2 HAUS3 HCN2 HDAC7 HELZ2 HINFP HINT2 HK1 HK2 HMGN1 HNF1A HNRNPA2B1 HNRNPAB HNRNPD HNRNPH3 HNRNPLL HNRNPM HNRNPR HNRNPU HS6ST2 HSP90AB1 HSPA13 HSPA1A HSPA9 HTT HYAL2 IDI2 IDUA IFFO1 IFI30 IFITM2 IFT22 IFT27 IFT46 IFT70A IFT80 IFT81 IGF2 IKBIP IKZF5 IL17RA IL2RB IL4R ILDR2 ILRUN INO80 INSIG2 INTS6L IP6K2 IQGAP1 IRF2 IRX5 ISCA2 ISM2 ITGB2 ITPKA ITPKC JADE1 JADE2 JADE3 JDP2 JMJD6 KANK1 KANK3 KANK4 KAT2B KAT6A KAT6B KAT7 KAZN KDM1A KDM2A KDM4A KDM4B KDM5B KDM6A KDM7A KIAA0930 KIAA1328 KIFC2 KLC1 KLC2 KLF1 KLHL13 KLHL28 KLHL36 KLHL42 KMT2A KMT2C KMT2E KMT5A LAMP3 LARGE1 LARP1B LARP4B LCLAT1 LCP1 LCTL LHFPL1 LLPH LMAN1L LMO2 LONRF3 LPAR4 LRPAP1 LRR1 LRRC8A LTAP1 LY86 MAGI1 MAGI3 MALT1 MAMLD1 MANBAL MAP3K20 MAP4K4 MAP7D1 MAPK3 MAPK4 MAPKAP1 MARF1 MATN1 MB21D2 MCRIP1 MEAF6 MECOM MED13 MED13L MED15 MED26 MEGF9 METTL16 METTL21A MEX3A MEX3D MFF MFN1 MFSD2A MICOS10-NBL1 MICU1 MICU2 MICU3 MIEF1 MIEF2 MINPP1 MIS18BP1 MMGT1 MMP11 MMP16 MOBP MORC1 MORN4 MPC2 MPRIP MRE11 MRM2 MRM3 MRPL17 MRPL57 MRPL58 MRS2 MSL2 MSL3 MSMO1 MTFR1 MTG2 MTMR12 MTRES1 MTRFR MUL1 MVB12A MVB12B MYH7 N4BP2L2 NAA15 NAA16 NAA30 NAA38 NAA40 NAA60 NABP1 NACC2 NAIF1 NALF2 NANP NAPRT NAXD NCALD NCK1 NDUFAF2 NECAB3 NEFM NELFA NELFE NEMF NGEF NIPBL NKAIN4 NOP14 NOP58 NPAS2 NPB NPHP1 NPHP3 NPTN NR2C2 NR3C2 NRBP1 NRP1 NRP2 NRROS NSA2 NSRP1 NT5C1B-RDH14 NTN1 NTN4 NTNG2 NUCB2 NUDT16L1 NUMA1 OBI1 ONECUT1 ORAI3 OSR1 OSTC P3H1 P3H3 PAIP2B PALD1 PAPOLB PARK7 PBRM1 PCBD2 PCDH1 PCDH19 PCDHGA5 PCIF1 PCM1 PCNT PCNX1 PCSK5 PCSK7 PDE5A PDGFA PDGFC PDHA2 PDIA6 PDLIM4 PDP1 PDS5B PEF1 PELI3 PFN2 PGBD3 PGR PHAX PHB2 PHLPP2 PI4KB PID1 PIEZO1 PIEZO2 PIK3R6 PIKFYVE PIP4K2A PIP4K2B PKN2 PKP4 PLA2G15 PLA2G6 PLCD4 PLEKHA2 PLEKHO2 PLIN1 PLPP2 PLPP3 PLS3 PLXNA1 PLXNA2 PM20D2 PMEPA1 PMF1 PNPLA2 POFUT2 POMK PON1 POR PPARA PPARG PPFIBP1 PPHLN1 PPIP5K1 PPIP5K2 PPP1R9B PPP2CA PPP4R3A PPP4R3B PPP6R2 PRADC1 PRDX6 PREX2 PRMT1 PRORP PRPF40A PRPS1L1 PRR14L PRRC2B PRX PSEN2 PSIP1 PSME3IP1 PTDSS2 PTGER4 PTPA PTTG2 PUM3 PURB PWWP2B PWWP3B PXYLP1 PYM1 QNG1 QSOX1 QSOX2 RAB1A RAB2A RAB5IF RAD9A RALGAPA1 RALGAPA2 RBFOX2 RBM10 RBM23 RBM33 RC3H2 RCC1L REV1 RFC1 RFLNB RGL4 RGS19 RHOG RIC1 RIPOR3 RIPPLY3 RNF113B RNF175 RNF19A RNF19B RNF217 RNF220 RNF5 RO60 ROMO1 RPEL1 RPF1 RPL10 RPL13 RPL26 RPN1 RPN2 RPRD1A RPRD1B RPS10-NUDT3 RPS17 RRAS RREB1 RSAD1 RSPO1 RTN1 RTN4 RUBCN RWDD2A S1PR3 SAMD4A SARAF SARNP SASH3 SAT1 SC5D SCAF4 SCAF8 SCAPER SDC2 SDC3 SDCBP SDHAF3 SDR16C5 SEC11C SEC13 SEC22B SEC31A SEC31B SEC62 SEH1L SELENOM SELENON SEMA3C SEMA3D SEMA6B SEPTIN14 SEPTIN6 SEPTIN9 SERPINH1 SESN3 SETD1A SFSWAP SGF29 SH3GL1 SH3PXD2A SH3RF1 SH3RF3 SHC1 SHKBP1 SHPK SHROOM2 SIK2 SIKE1 SIX5 SLA SLC11A2 SLC12A8 SLC15A4 SLC22A23 SLC27A4 SLC28A1 SLC2A1 SLC60A2 SLC6A4 SLC71A1 SLC8A1 SLC8B1 SLX4 SLX9 SMAP2 SMARCA2 SMARCA4 SMC1A SMC3 SMC6 SMG8 SNAP47 SNRNP200 SNRNP35 SNTB1 SNW1 SNX33 SORT1 SOWAHC SPECC1L SPICE1 SPON1 SREBF2 SREK1 SREK1IP1 SRSF1 SRSF11 SRSF3 SRSF4 SRSF7 SRXN1 SSTR2 ST20-MTHFS ST3GAL3 ST3GAL5 ST6GALNAC3 STAU1 STING1 STK11 STK26 STRADA STX7 STX8 SUSD6 SWAP70 SWT1 SYBU SYNE1 SYNGAP1 SYNM SYP TAB2 TAB3 TADA3 TAGLN TBC1D31 TBCA TCF3 TCF4 TDP2 TENT4A TET1 TGFB1I1 TGFBI TGS1 THAP8 THBS1 THYN1 TICAM1 TIMM23 TIMM9 TJAP1 TLCD5 TLN1 TMC6 TMEM131 TMEM204 TMEM222 TMEM229B TMEM35B TMEM40 TMEM60 TMSB10 TMX2 TMX3 TMX4 TNFRSF21 TNFSF10 TNKS TNS1 TOB1 TOMM5 TOMM70 TOR1A TPRN TRANK1 TRAPPC12 TRAPPC9 TREX1 TRIM27 TRIM44 TRMT10A TRMT11 TRNAU1AP TSHZ2 TSHZ3 TSLIG2 TSPAN18 TTC39B TTLL13 TUBB4B TWF2 UBA3 UBAC1 UBAC2 UBALD1 UBALD2 UBN1 UBQLN4 UBR3 UBR5 UBR7 UBXN2A UBXN4 UNC93B1 UPF1 UQCC1 USF3 USP22 USP9Y VAMP7 VCAN VEGFA VMA12 VPS45 VPS50 VSTM4 WAPL WASHC5 WDFY3 WDR45B WDR5B WDR62 WHAMM WIPF1 WLS WRNIP1 XKR8 XPA XPO1 XPOT YAP1 YBX3 ZBTB6 ZC3H11B ZC3H8 ZCCHC24 ZEB1 ZFY ZKSCAN7 ZMYM2 ZMYM3 ZMYM4 ZNF106 ZNF217 ZNF276 ZNF280D ZNF385D ZNF622 ZNF711 ZNF777 ZNF830 ZPR1 ZRANB2 ZYG11A

Column: Table_2.XLSX-F-AF-3-Unnamed_12
Caption: L-AF and 6,966 recurrent m6A peaks among 6,654 coding transcripts in F-AF (Table 2; **Supplementary Data 1**)  Click here for additional data file
Genes (872): AADACL2 ABHD17A ACACA ACBD6 ACOT13 ACOT8 ACTG1 ADAM17 ADAM20 ADAR ADARB1 ADCY9 ADD1 ADD3 ADGRA2 ADGRB1 ADGRG1 ADGRL2 ADGRL3 AFAP1 AFDN AFG1L AGFG1 AGO1 AIDA AIF1L AKAP17A AKAP9 AKR1B1 AKR1C1 ALDH1A3 ALKBH1 ALYREF AMER1 ANAPC16 ANKRD7 ANKS6 ANO10 ANO8 ANTKMT ANXA5 APTX ARAP3 ARB2A ARHGAP33 ARHGAP35 ARHGAP40 ARHGAP45 ARHGEF7 ARID3C ARL4A ARL5B ARMH3 ARPP19 ASAP1 ATAD3B ATF6B ATG3 ATL1 ATP2A2 ATP6V1E1 ATXN2L ATXN7 AXIN2 B3GLCT B3GNT4 BACE1 BASP1 BHLHE40 BLOC1S4 BLOC1S5 BLTP3A BMPER BMS1 BORCS5 BPI BRD2 BRD4 BRPF1 BRSK1 BTBD8 BTG3 C1orf115 C1orf52 C22orf23 C5orf24 C6orf89 C7orf25 CAMSAP2 CAPN15 CAPRIN2 CARD11 CASP6 CASP8 CATSPER4 CAV1 CAV2 CAVIN3 CBFA2T2 CC2D1A CCDC191 CCDC32 CCDC88B CCDC9B CCM2 CCNL1 CCNT2 CCSER2 CD276 CD69 CDH11 CDH13 CDK12 CDK13 CDK17 CDK18 CDK19 CELF6 CENPC CENPT CENPV CEP120 CEP85 CERS5 CFAP298 CFHR2 CFL2 CHAMP1 CHKA CHST15 CISH CLIP1 CLMP CMKLR1 CMTR1 CMTR2 CNN2 CNN3 CNST COPG1 COPS9 CORO1C CPQ CPTP CR1 CRCP CREB3L4 CREM CSF2RB CSNK2A1 CTR9 CTSA CTTNBP2 CUL9 CWC27 CXCL12 CYB5A CYB5B CYCS CYP51A1 CYTIP CZIB DACH1 DBNDD2 DCAF1 DCAF10 DCAF5 DCAF6 DCAF7 DCLK2 DDIT3 DDOST DDRGK1 DDX19B DDX50 DENND6B DHRS2 DIAPH1 DIPK2B DNAAF9 DNAJA3 DNAJC2 DNAJC27 DNAJC30 DNLZ DOHH DOLK DPH7 DROSHA DSTN DSTYK DUSP11 DVL2 DYNC1I2 DYNC1LI2 DYNLL1 EBF1 ECE1 ECHDC1 ECI1 EDC3 EHBP1L1 EIF1 EIF1AX EIF3A EIF3D EIF3G EIF3H EIF6 EMC2 EML3 ENOX2 EPHA5 EPN2 ERBIN ERCC4 ERF ERLIN2 ERN1 ERP44 ETFRF1 ETV6 EVC EVC2 EXD2 EXOC3 EXOC3L1 EXOC5 EXOC6 EXOC6B EXOG EXT2 EZR FABP9 FAF2 FAHD2A FAM110D FAM120C FAM151B FAM167B FAM171A1 FAM174A FAM184A FAM199X FAM53A FBH1 FBLN2 FBN1 FEN1 FERMT2 FKBP1A FLNA FLNB FLNC FLOT2 FLT4 FN1 FOXJ3 FOXN2 FOXO1 FOXS1 FSCN1 FTH1 FZD6 GAA GABPB2 GADD45B GALNT15 GALNT18 GAR1 GASK1B GBP6 GDI1 GDPD5 GIGYF2 GIPR GIT1 GJB1 GJC2 GK2 GLE1 GLI3 GLS2 GLYR1 GOLM1 GORAB GPAT4 GPATCH11 GPATCH2 GPATCH3 GPC1 GPI GPN1 GPR153 GPRIN3 GRK2 GRK3 GSK3A GSPT2 GYPC H1-2 H1-5 H2AC20 H3C15 HACD1 HAUS3 HCN2 HDAC7 HELZ2 HINFP HINT2 HK1 HK2 HMGN1 HMGXB3 HNF1A HNRNPA2B1 HNRNPAB HNRNPD HNRNPLL HNRNPM HNRNPR HNRNPU HS6ST2 HSP90AB1 HSPA13 HSPA9 HTT HYAL2 HYKK IDUA IFI30 IFIH1 IFITM2 IFT22 IFT27 IFT70A IGF2 IKZF5 IL17RA IL2RB IL4R ILDR2 ILRUN INO80C INSIG2 INTS6L IQGAP1 IRF3 IRX5 ISCA2 ISM2 ITGB2 ITPKC JADE2 JADE3 JDP2 JMJD6 KANK1 KANK3 KANK4 KAT2B KAT6A KAT6B KAT7 KAZN KDM1A KDM1B KDM2A KDM4A KDM4B KDM5B KDM6A KDSR KIAA0930 KIF16B KIFC2 KLC1 KLC2 KLF1 KLHL13 KLHL28 KLHL36 KLHL42 KMT2A KMT2C KMT2E KMT5A LAMP3 LARGE1 LARP1B LARP4B LCTL LIMK1 LMAN1L LMO2 LONRF3 LPAR4 LRR1 LRRC8A LTAP1 LY86 LY9 MAGI1 MAGI3 MAK16 MAMLD1 MANBAL MAP4K4 MAP7D1 MAPK3 MAPK4 MAPKAP1 MARF1 MBOAT1 MCRIP1 MCRIP2 MCUB MEAF6 MECOM MED1 MED13 MED13L MED15 MED17 MED26 MEGF9 METTL21A METTL25B MEX3A MEX3B MEX3D MICOS10-NBL1 MICU1 MICU2 MICU3 MIEF1 MIEF2 MINPP1 MIS18BP1 MMP11 MMP16 MMP23B MOBP MOCS1 MORC1 MORF4L2 MORN4 MPC2 MPRIP MRM2 MRM3 MRPL17 MRPL57 MRS2 MSL2 MSMO1 MTFR1 MTMR12 MTOR MTRES1 MTRFR MUL1 MVB12A MYH7 N4BP2L2 NAA15 NAA16 NAA25 NAA30 NAA38 NAA60 NABP1 NACC2 NAIF1 NALF2 NANP NAPRT NAXD NCALD NCK1 NDUFAF2 NECAB3 NEFM NEMF NGEF NIPBL NIPSNAP3A NKAIN4 NKAPD1 NKAPL NOP58 NPAS2 NPHP1 NPHP3 NPTN NR2C2 NR3C2 NRBP1 NRP1 NRP2 NRROS NSA2 NT5C1B-RDH14 NTN1 NTN4 NTNG2 NUCB2 NUDT16L1 NUMA1 OBI1 ONECUT1 OSR1 P3H1 P3H3 PAIP2B PALD1 PAPOLB PARK7 PBRM1 PCDH1 PCDH19 PCDHGA5 PCIF1 PCM1 PCNT PCNX1 PCSK5 PCSK7 PDE5A PDGFA PDGFC PDIA6 PDLIM4 PDP1 PDS5B PDSS1 PEF1 PELI3 PEX2 PFN2 PGBD3 PGR PHAX PI4KB PIEZO1 PIEZO2 PIK3R6 PIKFYVE PIP4K2A PIP4K2B PKN2 PKP4 PLA2G6 PLCD4 PLEKHO2 PLPP2 PLPP3 PLS3 PLXNA1 PLXNA2 PM20D2 PMEPA1 PMF1 PNPLA2 POGLUT1 POMK PON1 POR PPARA PPFIBP1 PPIP5K1 PPIP5K2 PPP1R9B PPP2CA PPP4R3A PPP4R3B PPP6R2 PRADC1 PRDM8 PRDX6 PREX2 PRMT1 PRORP PRPF40A PRPS1L1 PRR14L PRRC2B PRX PSEN2 PSME3IP1 PTGER4 PTPA PUM3 PWWP2B PWWP3B PXYLP1 PYM1 QNG1 QSOX1 QSOX2 RAB1A RAB2A RAB5IF RAB9A RALGAPA1 RALGAPA2 RAPGEF5 RARRES2 RASA4B RBFA RBFOX2 RBM10 RBM23 RBM33 RBMXL1 RBPMS RCC1L REV1 RFC1 RFLNB RFX7 RGL4 RGS19 RHOG RIC1 RIPOR3 RNF113B RNF175 RNF19A RNF19B RNF217 RNF220 RNF5 ROMO1 RPEL1 RPF1 RPF2 RPL10 RPL13 RPL26 RPL39L RPN1 RPRD1A RPRD1B RPS10-NUDT3 RPS17 RPS19BP1 RRAS RREB1 RSAD1 RSPO1 RTCA RTN1 RTN4 RUBCN RWDD2A SAMD4A SARAF SARNP SASH3 SAT1 SC5D SCAF4 SCAF8 SCAPER SDC2 SDC3 SDCBP SDHAF3 SEC13 SEC22B SEC31A SEC31B SEH1L SELENOM SELENON SEMA3D SEMA6B SEPTIN14 SEPTIN6 SEPTIN9 SETD1A SETX SF3B6 SH2D6 SH3GL1 SH3PXD2A SH3RF1 SH3RF3 SHC1 SHPK SHROOM2 SIK2 SIKE1 SIX5 SLC11A2 SLC12A8 SLC22A23 SLC27A4 SLC28A1 SLC2A1 SLC60A2 SLC6A4 SLC71A1 SLC8A1 SLC8B1 SLX4 SMAP2 SMARCA2 SMARCA4 SMC1A SMC3 SMC4 SMC6 SMG8 SNAP47 SNRNP200 SNRNP35 SNRNP48 SNTB1 SNU13 SNW1 SNX33 SORT1 SOWAHC SPC25 SPECC1L SPICE1 SREBF2 SREK1IP1 SRSF11 SRSF7 SRXN1 SSTR2 ST20-MTHFS ST3GAL3 ST3GAL5 ST6GALNAC3 STAU1 STING1 STK11 STK26 STRADA STX7 STX8 SUGP2 SWAP70 SWT1 SYNE1 SYNGAP1 SYNM SYNRG TAB2 TAB3 TADA3 TAGLN TBC1D31 TBCA TC2N TCF3 TCF4 TDP2 TENT4A TET1 TGFB1I1 TGFBI TGS1 THBS2 THYN1 TICAM1 TIMM9 TIPE1 TJAP1 TLCD5 TLN1 TMC6 TMEM131 TMEM204 TMEM222 TMEM229B TMEM60 TMEM87B TMSB10 TMX2 TMX3 TMX4 TNFRSF21 TNFSF10 TNS1 TOB1 TOMM5 TOMM70 TOMT TOR1A TP53TG5 TPRA1 TPRN TRANK1 TRAPPC9 TREX1 TRIM27 TRIM44 TRMT10A TRMT11 TRNAU1AP TSHZ2 TSPAN14 TTC39B TTLL13 TWF2 UBAC1 UBAC2 UBALD1 UBALD2 UBB UBE2F UBN1 UBQLN4 UBR5 UBXN4 UBXN6 UNC93B1 UPF1 UQCC1 UQCR11 UQCRHL USF3 USP9Y UTP23 VCAN VEGFA VEGFD VMP1 VPS45 VSTM4 WAPL WDFY3 WDR5B WDR62 WIPF1 WLS WRNIP1 XKR8 XPA XPO1 XPO7 XPOT YAP1 YBX3 ZBTB18 ZBTB21 ZBTB48 ZBTB6 ZC3H11B ZCCHC24 ZFAND4 ZFY ZKSCAN7 ZMYM2 ZMYM3 ZMYM4 ZNF106 ZNF276 ZNF280D ZNF385D ZNF711 ZNF777 ZNF839 ZPR1 ZRANB2 ZYG11A

Column: Table_2.XLSX-L-AF-1-Unnamed_12
Caption: L-AF and 6,966 recurrent m6A peaks among 6,654 coding transcripts in F-AF (Table 2; **Supplementary Data 1**)  Click here for additional data file
Genes (939): AADACL2 ABHD17A ACACA ACKR3 ACOT13 ACTG1 ADAM17 ADAR ADCY9 ADD1 ADD3 ADGRA2 ADGRB1 ADGRG2 ADGRG6 ADGRL2 ADGRL3 ADRM1 AFAP1 AFDN AGFG1 AGO1 AIDA AIF1L AKAP17A AKAP9 AKR1C1 ALDH1A3 ALG13 ALKBH1 ALYREF AMER1 AMT ANAPC16 ANG ANGPTL6 ANKS6 ANO8 ANXA5 AOPEP APLF APOBEC4 ARAP2 ARAP3 ARFGEF3 ARHGAP33 ARHGAP35 ARHGAP40 ARHGAP45 ARHGEF7 ARID3C ARL4A ARMH3 ARPP19 ASAP1 ASPHD1 ATAD3B ATG3 ATL1 ATP2A2 ATP5F1A ATP6V1E1 ATXN2L ATXN7 AXIN2 AZIN1 B3GALNT1 B3GNT4 BACE1 BASP1 BBLN BDH2 BEND7 BGN BHLHE40 BLOC1S4 BLTP3A BMPER BMS1 BORCS5 BPI BRD2 BRD4 BRPF1 BRSK1 BTBD8 BTG3 C19orf12 C1orf115 C1orf21 C1orf52 C21orf91 C2orf42 C3orf38 C5orf24 C7orf25 C9orf78 CAMSAP2 CAPN15 CARD11 CARF CASP6 CASP8 CATSPER4 CAV1 CAVIN3 CBFA2T2 CBR3 CC2D1A CCDC191 CCDC88B CCDC9B CCM2 CCN2 CCNK CCSER1 CCSER2 CCT6A CD276 CD69 CD8A CDH1 CDH13 CDH4 CDK12 CDK13 CDK14 CDK17 CDK18 CDK19 CEACAM1 CELF1 CELF6 CENPC CENPV CEP120 CEP295 CEP85 CEP97 CERS4 CERS5 CFAP298 CFAP45 CFAP57 CFAP97 CFHR2 CGAS CHAMP1 CHKA CHN1 CHRDL1 CHST15 CIB4 CISH CLDN3 CLIP1 CLMP CMKLR1 CMTM4 CMTR1 CMTR2 CNN2 CNN3 CNOT9 CNST CNTRL COPG1 COPS9 CORO1C CPQ CPTP CR1 CRACR2A CRCP CREB3L4 CREG1 CREM CRISP3 CSF2RB CSNK2A1 CSRNP1 CST8 CTSA CTTNBP2 CUL9 CWC25 CWC27 CXCL12 CYB5A CYB5B CYBC1 CYTIP CZIB DACH1 DBNDD2 DCAF1 DCAF5 DCAF6 DCAF7 DCLK2 DCLRE1B DDIT3 DDOST DDRGK1 DDX19B DDX50 DENND6B DGCR6 DIAPH1 DIPK2B DNAAF4 DNAJA3 DNAJC2 DNAJC21 DNAJC30 DNLZ DOHH DPH7 DROSHA DSTYK DUSP11 DVL2 DYNC1I2 DYNLL1 EBF1 ECE1 ECHDC1 ECI1 EDC3 EHBP1L1 EIF1 EIF1AX EIF3A EIF3D EIF3F EIF3G EIF3H EIF6 EMC2 EML3 EPHA5 EPN2 ERBIN ERCC4 ERCC5 ERF ERGIC3 ERLIN2 ERN1 ERP44 ETV5 ETV6 EVC EVC2 EXOC3 EXOC3L1 EXOC5 EXOC6 EXOC6B EXT2 EZR FAF2 FAHD2A FAM110D FAM114A2 FAM120C FAM13A FAM151B FAM167B FAM171A1 FAM174A FAM184A FAM193A FAM53A FAN1 FBH1 FBLN2 FBN1 FERMT2 FGF18 FKBP1A FKTN FLNA FLNB FLNC FLOT2 FLT4 FN1 FOXJ3 FOXN2 FOXO1 FOXP4 FOXS1 FSCN1 FTH1 FZD6 GAA GABPB2 GADD45B GALNT15 GALNT16 GAR1 GASK1B GBP6 GCFC2 GDI1 GIGYF2 GIPR GIT1 GJB1 GLE1 GLI3 GLS2 GLYR1 GOLM1 GORAB GPAT4 GPATCH11 GPATCH3 GPC1 GPI GPIHBP1 GPN1 GPN2 GPR137B GPR153 GPR183 GPRC5A GPRIN3 GRK2 GRK3 GSK3A GSPT2 GSTO2 GYPC H1-2 H1-5 H2AC20 H3C15 HACD1 HAUS3 HCN2 HDAC7 HELZ2 HINFP HINT2 HK1 HK2 HMGN1 HMGXB3 HMGXB4 HNF1A HNRNPA2B1 HNRNPAB HNRNPD HNRNPLL HNRNPM HNRNPR HNRNPU HS6ST2 HSPA1A HSPA9 HTT HYAL2 HYDIN HYKK ICE1 IDI2 IDUA IFFO1 IFI30 IFIH1 IFITM2 IFT22 IFT27 IFT46 IFT70A IGF2 IKBIP IKZF5 IL17RA IL2RB IL4R ILDR2 ILRUN INO80C INTS6L IP6K2 IPO13 IQGAP1 IRF3 IRX5 ISCA2 ISM2 ITGB2 ITPKA ITPKC JADE1 JADE2 JADE3 JDP2 JMJD6 KANK1 KANK3 KANK4 KAT2B KAT6A KAT6B KAT7 KAZN KDM1A KDM2A KDM4A KDM4B KDM5B KDM6A KDSR KIAA0930 KIAA1328 KIFC2 KLC1 KLC2 KLF1 KLHL13 KLHL28 KLHL36 KLHL42 KMT2A KMT2C KMT2E KMT5A KRR1 LAMP3 LARGE1 LARP1B LARP4B LCLAT1 LCP1 LCTL LHFPL1 LIMK1 LLPH LMAN1L LMO2 LOC102724197 LONRF3 LPAR2 LPAR3 LPAR4 LRR1 LRRC8A LRRC8D LRRN4 LTAP1 LY9 MAGI1 MAGI3 MALT1 MAMLD1 MANBAL MAP3K20 MAP4K4 MAP7D1 MAPK3 MAPK4 MAPKAP1 MARF1 MATN1 MB21D2 MBOAT1 MCRIP1 MCUB MEAF6 MECOM MED1 MED13 MED13L MED15 MED26 MEGF9 METTL21A METTL25B METTL3 MEX3A MEX3B MEX3D MFN1 MICOS10-NBL1 MICU1 MICU2 MIEF1 MIEF2 MIS18BP1 MKLN1 MMP11 MMP16 MMP23B MOCS1 MORC1 MORF4L2 MPRIP MRM2 MRM3 MRPL17 MRPL57 MRPL58 MSMO1 MTFR1 MTG2 MTMR12 MTOR MUL1 MVB12A MYH3 MYH7 MYRF NAA15 NAA30 NAA38 NAA60 NACC2 NAIF1 NALF2 NANP NAXD NCALD NCK1 NDUFAF2 NECTIN4 NEFM NELFE NEMF NGEF NIPBL NKAPD1 NKAPL NOP58 NPAS2 NPHP1 NPHP3 NPTN NR3C2 NRBP1 NRP1 NRP2 NRROS NSA2 NSRP1 NT5C1B-RDH14 NTN1 NTN4 NTNG2 NUCB2 NUDT16L1 NUGGC NUMA1 NXPE3 OBI1 OCEL1 ONECUT1 OVOL3 P3H1 P3H2 P3H3 PAIP2B PAK5 PALD1 PAPOLB PARK7 PBRM1 PCBD2 PCDH1 PCDH19 PCDHGA5 PCIF1 PCK2 PCM1 PCNT PCNX1 PCSK5 PCSK7 PDE5A PDGFA PDS5B PEF1 PELI3 PFN2 PGBD3 PGR PHAX PHLPP2 PI4KB PID1 PIEZO1 PIEZO2 PIK3R6 PIP4K2A PIP4K2B PKN2 PKP4 PLA2G15 PLAC8 PLCD4 PLEKHA2 PLEKHO2 PLPP2 PLPP3 PLS3 PLXNA1 PLXNA2 PM20D2 PMEPA1 PMF1 PNPLA2 POFUT2 PPARA PPFIBP1 PPIP5K2 PPP1R9B PPP2CA PPP4R3A PPP4R3B PPP6R2 PRADC1 PRDX6 PREX2 PRMT1 PRPS1L1 PRR14L PRRC2B PRX PSEN2 PSME3IP1 PTDSS2 PTPA PUM3 PURB PWWP2B PWWP3B PXYLP1 PYM1 QSOX1 RAB1A RAB5IF RAB9A RAD9A RALGAPA1 RALGAPA2 RAPGEF5 RBFA RBFOX2 RBM10 RBM23 RBM33 RBPMS RBSN RCC1L REV1 RFC1 RFLNB RFX7 RGL4 RGS19 RHOG RIC1 RNF113B RNF144A RNF175 RNF19A RNF19B RNF217 RNF220 RNF5 RO60 ROMO1 RPEL1 RPF1 RPL10 RPL13 RPL26 RPN1 RPRD1A RPRD1B RPS10-NUDT3 RPS17 RPS19BP1 RRAGB RRAS RREB1 RSAD1 RSPH1 RSPH9 RSPO1 RTN1 RTN4 RUBCN SAMD4A SARNP SASH3 SAT1 SAXO2 SC5D SCAF4 SCAF8 SCAPER SDC2 SDC3 SDC4 SDCBP SDHAF3 SDR16C5 SEC13 SEC14L3 SEC22B SEC31A SEC62 SEH1L SELENOM SELENON SELENOO SEMA3C SEMA3D SEMA3E SEMA3F SEPTIN6 SEPTIN9 SERINC3 SERPINF2 SERPINH1 SESN3 SETD1A SETX SF3B6 SGCB SGF29 SH3GL1 SH3PXD2A SH3RF1 SH3RF3 SHC1 SHROOM2 SIK2 SIKE1 SIX5 SLC11A2 SLC15A4 SLC22A23 SLC24A1 SLC27A4 SLC28A1 SLC2A1 SLC60A2 SLC6A4 SLC71A1 SLC8A1 SLC8B1 SLX4 SLX9 SMAP2 SMARCA2 SMARCA4 SMC1A SMG8 SNAP47 SNRNP200 SNRNP35 SNTB1 SNU13 SNW1 SNX33 SORT1 SOWAHA SOWAHC SPECC1L SPICE1 SPON1 SPPL2C SREBF2 SREK1 SREK1IP1 SRSF1 SRSF4 SRSF7 SSTR2 ST20-MTHFS ST3GAL3 ST6GALNAC3 ST8SIA4 STAG3 STING1 STK11 STK26 STRADA STX7 STX8 SUGP2 SUPT20H SUSD6 SWAP70 SWT1 SYBU SYNE1 SYNGAP1 SYNM SYNRG SYP TAB2 TAGLN TAS1R1 TBC1D31 TBCA TBCK TC2N TCF3 TCF4 TDP2 TENT4A TET1 TGFBI TGS1 THAP12 THAP6 THAP8 THBS2 TIMM17B TIMM9 TJAP1 TLCD4-RWDD3 TLCD5 TLN1 TMC6 TMEM131 TMEM204 TMEM222 TMEM229B TMEM35B TMEM40 TMEM60 TMSB10 TMX2 TMX3 TMX4 TNFRSF21 TNFSF10 TNKS TNS1 TOB1 TOMM70 TOMT TOR1A TP53TG5 TPRA1 TPRN TRAM1L1 TRANK1 TRAPPC9 TRIM27 TRIM44 TRMT11 TRMT13 TRNAU1AP TSHZ2 TSLIG2 TSPAN18 TSPO2 TSTD2 TTC39B TTLL13 TUBB4B TWF2 UBA3 UBAC1 UBAC2 UBALD1 UBALD2 UBB UBN1 UBQLN4 UBXN2A UBXN4 UGGT1 UNC93B1 UPF1 UPK3B UQCC1 UQCR11 UQCRHL USF3 USP22 USP4 USP9Y UTP23 VAMP7 VCAN VEGFA VEGFD VMA12 VPS35L VPS45 VSTM4 WAPL WASHC5 WDFY3 WDR62 WHAMM WIPF1 WLS WRNIP1 XPA XPO1 XPO7 XPOT YAP1 YBX3 ZBTB18 ZBTB21 ZBTB48 ZBTB6 ZC3H11B ZC3H8 ZCCHC24 ZEB1 ZFR2 ZFY ZIK1 ZKSCAN7 ZMYM2 ZMYM3 ZMYM4 ZNF106 ZNF276 ZNF280D ZNF385D ZNF606 ZNF622 ZNF777 ZNF839 ZPR1 ZRANB2
